Source: Rummagene, which extracts columns of genes from supplementary tables. Genes are given as human symbols even where the study used another organism, and not in the table's order.

Genes (126): SPON2 CD27 B9D1 PANK3 ATG10 LMO2 AGPAT2 RPL30 PSMB7 GBP1 NABP1 SEPHS2 SAMD9L SLC25A1 IFIT3 SLC27A2 PPP1CB MCTS1 HRC NSDHL ACSM3 ENPP2 ADHFE1 RORC GJA1 PIK3CG H1-0 NR1D2 SNRK AIF1 GYG1 SLC25A20 MYH4 MYBPC2 ACER2 FHL1 PPP1R3C GBP2 GNA14 NUPR1 VPS35 INSIG1 MAEA TTN ELF5 ACTN3 PDCD4 CFP IFI30 MBNL1 HMGN2 ELOVL6 CSRP3 KCNK3 SIDT1 WNK1 DGAT2 TCAP RASL12 CLDN10 HSPB6 DEF6 CPT1B CASP1 ARG1 MYOZ1 C1QC SH3BGRL P2RX4 SLAMF9 GBP3 PYGL RHOU SMPDL3B SBK1 CCDC80 SNN TPMT HSPB1 ELOVL5 ACSS2 PMP22 KNDC1 SMPDL3A MAOB FGF10 RIDA SSPN IVNS1ABP RBP7 PML BCL6 ETFRF1 C1QB H3-3B LAPTM4A MYH2 GSTA3 SORBS1 ARHGAP29 GMPR SLC46A3 PTGER3 ZEB2 EEF1A2 PCK1 C4B CNNM2 MTCH2 UGP2 LPIN1 PFKM AMPD1 EMCN ACADM USP18 IQGAP2 WFDC2 MUC13 CIART ACOT4 LY6S ARL4A COL6A1 ACAT2 VLDLR
Column: pone.0131686.s001.xlsx-Additional_File_1-Unnamed_29
Caption: 1.4 Gy, or 1.7 kBq 211At (fold change for these genes is given in **S1 Table**)  Genes specific for certain exposure conditions.Genes regulated for the following exposure: 1 h or 6 h after administration, 1.4 Gy absorbed dose, or administration of 1.7 kBq 211At. FILE NAME: Supporting Table 1 (S1 Table). FILE TYPE: MICROSOFT EXCELSPREADSHEET,.xlsx. TITLE OF DATA: Genes specific for certain exposure conditions. DESCRIPTION OF DATA: Genes regulated for the following exposure: 1 h or 6 h after administration, 1.4 Gy absorbed dose, or administration of 1.7 kBq 211At.(XLSX)  Click here for additional data file

Paper: PMC4503762
